Gene lists read by software from the paper's tables and supplementary files (Rummagene). Names were converted to human gene symbols, whatever the organism studied; row order is not kept.

Genes (14): ACO2, CS, DLST, FH, GLS, GOT2, GPT, GPT2, IDH2, MDH2, OGDH, PDHA1, SDHC, SUCLG2
Column: 41598_2025_Article_15707.nxml-Table_1-Symbol

Paper: PMC12368123
